Paper: PMC12263347
Source: Rummagene, which extracts columns of genes from supplementary tables. Genes are given as human symbols even where the study used another organism, and not in the table's order.

Column: ALZ-21-e70429-s002.docx-4-Glycemic_FBS_N_3987_8
Genes (39): BUD13 STPG2 LIPC WIPF3 SIK3 DCDC2 CELSR2 OSBP2 LOXL2 NT5DC1 GRIN2B PBX4 GPC5 SV2B NCOA1 TCF7L2 APOA4 APOC3 LPL SUGP1 CETP ZPR1 EFR3B APOA5 GCKR PPM1H BLNK SIDT2 GALNT16 GRM7 GATAD2A STUM RAP1A CILP2 PRKCE NAV3 APOA1 FOXP1 BACE1

Column: ALZ-21-e70429-s002.docx-8-G-factor_N_2109
Genes (17): CPZ FAM47E-STBD1 TNNI3 SLC26A4 H2BC14 KCTD20 AMIGO1 MVB12B APP ZNF500 MELTF CHPT1 NEDD4 MAF CPT2 PNP SURF2

Column: ALZ-21-e70429-s002.docx-9-Lipid_HDL-C_N_3982
Genes (24): SCRN1 APOE GLP1R SDC4 HOXA5 APOA5 BAZ1B DGCR8 UBR5 TM6SF2 FZD9 GCKR CETP AKR1A1 CFTR RHEX BACE1 MRE11 SKIDA1 SMPD1 NXNL2 LPL ZPR1 BUD13

Column: ALZ-21-e70429-s003.xlsx-Table-S6-HIC-Cog-Brain-Unnamed_65
Genes (14): CNBD2 B2M TRIM69 PATL2 MADD MAP2 RAVER2 PACSIN3 CHAF1A SCAND1 YJU2 BTG1 HDGFL2 NR1H3

Column: ALZ-21-e70429-s003.xlsx-Table-S7-HIC-Cardi-Cog-Brain-Unnamed_32
Genes (14): RNF214 NR2C2AP TCF7L2 PSMA5 APOA1 PREB PRR30 GPR61 SLC12A3 HMGCS2 SLC5A3 SLC39A9 MRPS6 ELAPOR1

Column: ALZ-21-e70429-s003.xlsx-Table-S8-HIC-Cardio-HepG2-Unnamed_39
Genes (34): CCDC121 SNX17 ZNF697 SUPT7L PAFAH1B2 APOA4 NRBP1 CEP164 MINDY2 IFT172 KRTCAP3 APOA5 OSBP2 APOA1 PHGDH MPV17 PSMA5 GATAD2A RNF214 FNDC4 FOSL2 HAO2 PPM1G ATP5PB TMEM214 ZPR1 SLC4A1AP GCKR GTF3C2 UCN ZNF513 APOC3 SLC12A3 GPN1
